Paper: PMC11480517
Gene lists read by software from the paper's tables and supplementary files (Rummagene). Names were converted to human gene symbols, whatever the organism studied; row order is not kept.

Column: MCO2-5-e686-s001.docx-1-3
Genes (20): ABCD4, CBS, CD320, CLYBL, CPS1, CUBN, DPEP1, FOLR3, FUT2, FUT6, HNF1A, MMAA, MMACHC, MMUT, MTHFR, MTR, NOX4, SLC17A3, TCN1, TCN2
